Paper: PMC10197113
Source: Rummagene, which extracts columns of genes from supplementary tables. Genes are given as human symbols even where the study used another organism, and not in the table's order.

Column: main.nxml--Unnamed_0
Caption: Proteins detected at significantly (P < 0.05) lower levels in the secretome from ADAM17 KO primary brown adipocytesTFVEGFAYWHAZSERPINA3CSEMA4B
Genes (7): SEMA4B NRP1 NRP2 RHOD ADAM17 PLXNB1 PLXNB2
